Paper: PMC12541589 (part 1 of 2)
Source: Rummagene, which extracts columns of genes from supplementary tables. Genes are given as human symbols even where the study used another organism, and not in the table's order.

Column: DataSheet1.xlsx-Table_S1-start
Genes (2495): A2M AADAT AANAT AARS2 AASS ABCA1 ABCA13 ABCA4 ABCA5 ABCA7 ABCB1 ABCC1 ABCC2 ABCC9 ABCD1 ABCF1 ABCG2 ABHD6 ABI3BP ABL1 ABL2 ACAT2 ACBD5 ACD ACE ACE2 ACLY ACMSD ACO2 ACOX1 ACP1 ACP5 ACR ACSL3 ACSL4 ACSM1 ACSS2 ACSS3 ACTN1 ACVR2B ACVRL1 ADA ADAM17 ADAM19 ADAM7 ADAM8 ADAMTS13 ADAMTS18 ADAMTS6 ADAMTS9 ADAR ADARB1 ADCY1 ADCY2 ADCY3 ADCY5 ADCY7 ADCY8 ADCYAP1 ADCYAP1R1 ADGRA1 ADGRB2 ADGRB3 ADGRG1 ADH1B ADIPOQ ADIPOR1 ADIPOR2 ADK ADNP ADORA1 ADORA2A ADRA1A ADRA1B ADRA1D ADRA2A ADRA2B ADRA2C ADRB1 ADRB2 ADRB3 AFMID AGA AGBL4 AGER AGMAT AGO1 AGO2 AGPAT2 AGRN AGRP AGT AGTR1 AGTR2 AGXT2 AHI1 AHNAK AHRR AIF1 AIM2 AIP AIRE AK2 AK5 AK7 AK8 AKAP5 AKR1C1 AKR1C2 AKR1C4 AKT1 AKT2 AKT3 AKTIP ALAS2 ALCAM ALDH1A1 ALDH2 ALDOB ALG6 ALK ALKBH5 ALOX12 ALOX15 ALOX5 ALOX5AP ALPL ALX4 AMBP AMFR AMIGO1 AMN AMPH AMT ANGPT2 ANGPT4 ANK2 ANK3 ANKDD1B ANKK1 ANKRD11 ANKRD12 ANO1 ANPEP ANXA1 ANXA2 AOAH AP1AR AP3D1 APAF1 APBA2 APLN APLNR APOA1 APOA4 APOB APOC3 APOD APOE APOH APPL2 APRT APTX AQP1 AQP4 AQP9 AR ARC AREL1 ARF1 ARG1 ARHGAP26 ARID3B ARNT ARNT2 ARRB1 ARSA ARSB ARTN ARX ASB4 ASCL1 ASH1L ASIC1 ASIC2 ASIC3 ASMT ASPNAT ASS1 ASTN2 ASXL3 ATF2 ATF4 ATF7 ATF7IP ATG12 ATG5 ATG7 ATM ATN1 ATP1A1 ATP1A3 ATP2A2 ATP5F1A ATP5PB ATP6V1B2 ATP6V1D ATP7B ATR ATXN1 ATXN2 ATXN3 ATXN7 AURKB AUTS2 AVP AVPR1A AVPR1B AVPR2 AXIN2 AXL B2M BACE1 BAG1 BAMBI BAX BAZ1B BCHE BCL11A BCL2 BCL2L1 BCL7C BCL9 BDKRB2 BDNF BECN1 BEND4 BEST1 BGLAP BHLHE22 BICC1 BID BLM BMAL1 BMI1 BMP2 BMP4 BMP5 BMP6 BMP7 BMX BNC2 BNIP2 BNIP3 BRAF BRAP BRCA1 BRCA2 BRD1 BRD4 BSCL2 BST1 BTK C19orf12 C1QA C1QB C1QC C2 C3 C3AR1 C4A C4B C5AR1 C6 C7 C9orf72 CA1 CA3 CA8 CACNA1A CACNA1B CACNA1C CACNA1D CACNA1H CACNA1S CACNA2D1 CACNA2D4 CACNB2 CADM1 CADM2 CALB1 CALCA CALCB CALCR CALR CAMK2A CAMK2B CAMK4 CAMKK2 CAMP CAPN1 CAPN2 CAPRIN1 CARD9 CARF CARNS1 CARTPT CASP1 CASP2 CASP3 CASP6 CASP8 CASP9 CASR CAV1 CAV3 CAVIN3 CBL CBR1 CBS CC2D1A CCDC126 CCDC154 CCDC47 CCDC88A CCK CCKAR CCKBR CCL11 CCL17 CCL19 CCL2 CCL21 CCL22 CCL23 CCL24 CCL25 CCL27 CCL3 CCL4 CCL5 CCL7 CCL8 CCN1 CCN2 CCND1 CCR2 CCR4 CCR5 CCR6 CCR7 CD14 CD163 CD177 CD19 CD2 CD226 CD24 CD27 CD28 CD33 CD36 CD38 CD3D CD3E CD4 CD47 CD52 CD59 CD63 CD68 CD69 CD74 CD79A CD81 CD83 CD86 CDA CDC42 CDC42BPB CDCP1 CDH11 CDH13 CDH2 CDH23 CDH4 CDH7 CDH9 CDHR1 CDHR2 CDHR5 CDK2 CDK4 CDK5 CDK5R1 CDK6 CDK8 CDK9 CDKAL1 CDKL5 CDKN1C CDKN2A CDSN CDYL CELF4 CENPO CERS1 CERS6 CES2 CETP CFH CFL1 CFP CFTR CGA CGAS CHAMP1 CHAT CHD8 CHGA CHI3L1 CHL1 CHM CHMP3 CHRM1 CHRM2 CHRM3 CHRNA2 CHRNA4 CHRNA5 CHRNA6 CHRNA7 CHRNB2 CHRNB3 CHRNB4 CHRND CIITA CIP2A CISD2 CIT CKB CKM CLCN7 CLDN1 CLDN2 CLDN5 CLEC7A CLN3 CLN6 CLPB CLTRN CLU CMA1 CMKLR1 CMYA5 CNGA2 CNIH3 CNNM2 CNP CNR1 CNR2 CNTF CNTN1 CNTN5 CNTN6 CNTNAP3 CNTNAP5 COCH COG8 COIL COL18A1 COL28A1 COL6A1 COLEC11 COLEC12 COMMD1 COMP COMT COP1 COPA COQ8A COX11 COX5A CP CPAP CPD CPE CPEB1 CPLX1 CPLX2 CPLX3 CPM CPQ CPS1 CPSF1 CPT1A CPZ CR1 CRABP2 CRBN CREB1 CREB3 CREBBP CREM CRHBP CRHR1 CRHR2 CRMP1 CROT CRP CRTC1 CRTC2 CRY1 CRY2 CRYAB CRYBA1 CS CSE1L CSF1 CSF1R CSF2RB CSF3 CSMD1 CSNK1E CSRNP3 CST3 CSTB CTBS CTLA4 CTNNA2 CTNNB1 CTNND1 CTNND2 CTNS CTSB CTSC CTSD CUBN CUL4A CUX1 CWC22 CX3CL1 CX3CR1 CXCL1 CXCL11 CXCL12 CXCL13 CXCL16 CXCL2 CXCL5 CXCL8 CXCL9 CXCR2 CXCR3 CXCR4 CXCR5 CXCR6 CYB561 CYBB CYFIP1 CYLD CYP11A1 CYP11B1 CYP11B2 CYP17A1 CYP19A1 CYP1A1 CYP1A2 CYP1B1 CYP21A2 CYP26B1 CYP27A1 CYP27B1 CYP2A13 CYP2A6 CYP2B6 CYP2C18 CYP2C19 CYP2D6 CYP2E1 CYP2R1 CYP2W1 CYP46A1 CYP4B1 CYP7A1 CYP7B1 CYSLTR2 DAB1 DAB2 DACH1 DAG1 DAGLA DALRD3 DAO DAOA DAPK1 DBH DBI DBN1 DBP DBT DBX1 DCANP1 DCC DCD DCDC2 DCHS2 DCLK1 DCLK2 DCT DCTN1 DCX DDAH1 DDHD2 DEAF1 DEFB1 DEFB135 DEFB4A DEPP1 DEPTOR DGCR8 DGKB DGKE DGKH DHCR7 DHFR DHH DHX8 DICER1 DIO1 DIO2 DIO3 DIP2A DISC1 DIXDC1 DKK1 DLAT DLD DLG1 DLG2 DLG3 DLGAP4 DLK1 DLK2 DLL3 DLX2 DLX5 DMD DMPK DMRT1 DNM1 DNM1L DNMT1 DNMT3A DNMT3B DOCK5 DOCK9 DOT1L DPF1 DPP4 DPT DPYSL2 DR1 DRD1 DRD2 DRD3 DRD4 DROSHA DSCAM DSP DTNB DTNBP1 DUSP1 DUSP22 DUSP5 DUSP6 DVL2 DVL3 DYRK1A E2F1 E2F2 EAPP EBP ECD ECM1 EED EEF1A1 EEF2 EEF2K EFNA5 EFNB1 EGF EGFR EGR1 EGR3 EHMT1 EHMT2 EIF2AK2 EIF2AK3 EIF2B4 EIF4E EIF4EBP2 EIF4G2 ELANE ELAVL2 ELAVL3 ELAVL4 ELK1 ELOVL5 ELOVL7 EMP1 EMX1 EN1 EN2 ENDOG ENO1 ENOPH1 ENOX1 ENPP3 ENPP6 ENTPD1 EOMES EPAS1 EPHA4 EPHA5 EPHB1 EPHB2 EPHB4 EPHX2 EPO EPOR EPPK1 ERAS ERBB4 ERCC1 ERCC2 ERCC5 ERICH3 ERMN ESR1 ESR2 ETFDH ETS1 ETV4 EXD3 EXOC4 EXOG EZH2 F2 F2RL1 F3 FAAH FABP1 FABP4 FABP7 FADD FADS1 FADS2 FADS3 FAM135B FAM3A FANCI FAP FAR1 FASLG FAT1 FBLN2 FBN1 FBXL17 FBXL19 FBXL2 FBXL3 FBXL4 FBXO7 FBXW7 FCGR2B FDPS FECH FERMT3 FES FEZ1 FEZF1 FFAR1 FFAR2 FGA FGB FGF1 FGF12 FGF14 FGF17 FGF2 FGF21 FGF22 FGF23 FGF6 FGF7 FGF8 FGF9 FGFR1 FGFR3 FGG FGR FH FHIT FICD FIG4 FIGN FKBP5 FLNA FLOT1 FLT1 FMO1 FMO3 FMOD FMR1 FN1 FNDC5 FOLH1 FOSB FOSL1 FOXA2 FOXG1 FOXH1 FOXO1 FOXO3 FOXP1 FOXP2 FOXP3 FPR2 FRAS1 FREM3 FRK FRMD4A FSHB FSHR FSTL1 FTCD FTL FTO FURIN FUS FUT8 FXN FXR1 FYB1 FYN FZD6 FZD7 FZD8 FZR1 G6PD GAA GABARAP GABBR2 GABRA1 GABRA2 GABRA3 GABRA4 GABRA5 GABRA6 GABRB1 GABRB2 GABRB3 GABRD GABRE GABRG1 GABRG2 GABRG3 GABRR1 GAD1 GADD45A GADD45B GADD45G GADL1 GAL GALR1 GALR2 GALR3 GALT GANC GAP43 GAREM2 GAS6 GATA1 GATA2 GATA3 GATAD2B GATM GBA1 GBP1 GBP3 GCC2 GCGR GCH1 GCHFR GCK GCKR GCLC GCLM GDF11 GDF15 GDNF GEMIN4 GFAP GHR GHRH GHRHR GHRL GHSR GIP GIPC1 GIT2 GJA1 GJB2 GK2 GLA GLDC GLI1 GLO1 GLP1R GLRB GLUD1 GLUD2 GLUL GMDS GMPPB GMPS GNA11 GNA15 GNAI2 GNAQ GNAS GNAT2 GNAT3 GNB1 GNB3 GNB4 GNB5 GNE GNL3 GNPAT GNRH1 GNRHR GNS GOLGB1 GPAT4 GPBAR1 GPER1 GPHN GPM6A GPM6B GPNMB GPR139 GPR143 GPR151 GPR156 GPR158 GPR17 GPR173 GPR18 GPR3 GPR35 GPR37 GPR39 GPR55 GPR65 GPR78 GPR84 GPR88 GPRC6A GPX1 GPX4 GRHL2 GRIA2 GRIA3 GRIA4 GRID1 GRIK2 GRIK3 GRIK4 GRIK5 GRIN1 GRIN2A GRIN2B GRIN2C GRIN2D GRIN3A GRK3 GRK4 GRM1 GRM2 GRM3 GRM4 GRM5 GRM7 GRM8 GRN GRP GRPR GSAP GSDMD GSK3A GSK3B GSN GSR GSS GSTA1 GSTM1 GSTM2 GSTP1 GSTT1 GTF2B GTF2I GYS1 GZMA H1-2 H2AX H3-4 HAAO HACE1 HADHB HAP1 HBA2 HBD HBEGF HBM HBZ HCAR2 HCCS HCFC1 HCN1 HCN2 HCN3 HCRT HCRTR1 HCRTR2 HDAC1 HDAC11 HDAC2 HDAC3 HDAC4 HDAC5 HDAC6 HDAC8 HDAC9 HDC HECW2 HERC1 HERC2 HES1 HES4 HES5 HEXA HGD HGF HGS HHEX HHIP HIF1A HINT1 HINT2 HIPK2 HK1 HK2 HLA-A HLA-B HLA-C HLA-DQA1 HLA-DQB1 HLA-DRB3 HLA-DRB5 HLA-E HMBS HMCN1 HMGA2 HMGB1 HMOX1 HNF1A HNF4A HNRNPH1 HNRNPU HOMER1 HOMER3 HP1BP3 HPD HPN HRAS HRG HRH1 HSCB HSD11B1 HSD3B1 HSD3B2 HSF1 HSPA12A HSPA1A HSPA5 HSPA8 HSPA9 HSPB1 HSPB2 HSPB8 HSPD1 HSPH1 HTR1A HTR1B HTR1D HTR2A HTR2B HTR2C HTR3A HTR3B HTR3C HTR4 HTR5A HTR6 HTR7 HTRA1 HTRA2 IAPP ICA1L ICAM1 ICAM5 ICOS ID3 IDH1 IDO1 IDUA IFI27 IFI35 IFNAR1 IFNG IFNGR1 IFT88 IGF1 IGF1R IGF2 IGFBP5 IGLON5 IHH IKBKB IKBKE IL11 IL13 IL15 IL15RA IL16 IL17A IL17C IL17F IL18 IL18R1 IL19 IL1A IL1B IL1R1 IL1R2 IL1RAP IL1RN IL2 IL21 IL22 IL23A IL23R IL24 IL25 IL27 IL2RA IL2RG IL3 IL31 IL33 IL33R IL34 IL37 IL4 IL4R IL6 IL6R IL7 IL7R IL9 IMPA1 IMPA2 INA INSR IRAK1 IRF1 IRF2BP2 IRF2BPL IRF3 IRF7 IRF8 IRS1 ISG15 ISX ITGA11 ITGAL ITGAX ITGB3 ITGB4 ITIH3 ITIH4 ITK ITPR2 IVL JAG1 JAK1 JAK2 JAK3 JARID2 JMJD1C JUND KALRN KCNB1 KCNC1 KCNE1 KCNE2 KCNH2 KCNH3 KCNH7 KCNIP3 KCNJ1 KCNJ11 KCNJ2 KCNJ5 KCNJ6 KCNK2 KCNK4 KCNK5 KCNK9 KCNN1 KCNN2 KCNN3 KCNQ2 KCNQ3 KCNQ4 KCNQ5 KCTD12 KCTD2 KDM1A KDM2B KDM4A KDM5A KDM5C KDM6B KDR KEAP1 KIF13A KIF15 KIF2A KIF5A KIF7 KIRREL3 KISS1 KISS1R KIT KITLG KLB KLC2 KLF11 KLF2 KLF4 KLF9 KLHL2 KLHL27 KLK1 KLK6 KLK8 KMO KMT2A KMT5B KPNA1 KPNA3 KRT38 KRTAP1-1 L1CAM L3MBTL1 L3MBTL2 LAG3 LAMA2 LAMB1 LAT2 LBP LBR LCK LCN2 LCN6 LDHA LDLR LEP LEPR LGALS1 LGALS3 LGI1 LHB LHX8 LHX9 LIAS LIF LIFR LIG3 LIMK1 LIMK2 LIN28B LIPG LMO3 LMTK3 LMX1B LOX LPA LPAR1 LPCAT3 LPGAT1 LPO LPP LRFN5 LRP1 LRP1B LRP2 LRP4 LRP6 LRP8 LRRK2 LRRN1 LRRTM4 LTA4H LTB LTBP1 LTBP3 LTF LXN LYPD6 LYPD6B LZTR1 MAD1L1 MADD MAEA MAEL MAF MAF1 MAFG MAGED1 MAGI1 MAGI2 MAGOH MANF MAOA MAOB MAP1B MAP1LC3B MAP2 MAP2K1 MAP2K3 MAP2K5 MAP2K6 MAP2K7 MAP3K5 MAP6 MAPK1 MAPK14 MAPK3 MAPK8 MAPKAP1 MAPT MARCHF7 MARCKSL1 MATN2 MATR3 MAVS MBD1 MBD5 MBL2 MBNL2 MBP MC1R MC2R MC3R MC4R MC5R MCAM MCHR1 MCHR2 MCL1 MCPH1 MCU MDFIC MDGA1 MDGA2 MECP2 MECR MED1 MED13L MED22 MEF2C MEFV MEIS1 MEN1 MEST METTL13 METTL14 METTL3 MFGE8 MFRP MFSD2A MGAT1 MGAT2 MGAT4A MGAT5 MGLL MGP MIA MIF MKI67 MLC1 MLKL MLN MMACHC MMD MME MMP1 MMP11 MMP13 MMP14 MMP2 MMP3 MMP7 MMP8 MMP9 MMRN1 MMS22L MN1 MNT MOG MOGS MORC1 MPC1 MPC2 MPL MPO MPST MPV17 MRAP MRC1 MRC2 MRGPRD MRS2 MSC MSRA MST1 MSX2 MTF1 MTHFD1 MTHFD1L MTHFR MTHFS MTM1 MTNR1A MTNR1B MTOR MTR MTRR MUC2 MUC6 MUSK MVD MYC MYD88 MYDGF MYO1H MYO5A MYO6 MYO9A MYORG MYRF MYSM1 MYT1 MYT1L NALCN NAMPT NAPEPLD NAV1 NBEA NCALD NCAM1 NCAN NCDN NCOA4 NCOA6 NCOR1 NCOR2 NCS1 NDEL1 NDN NDRG2 NDUFA6 NDUFS4 NDUFS8 NDUFV2 NECTIN2 NECTIN3 NEDD4 NEDD4L NEDD9 NEFL NEGR1 NEIL1 NEK1 NEK4 NEK7 NETO1 NEU1 NEUROD1 NEUROD2 NEUROG2 NEUROG3 NF1 NF2 NFASC NFATC4 NFE2L2 NFIB NFIL3 NFKB1 NFKBIA NFYA NGB NGF NGFR NHLH2 NID2 NINJ2 NIPA1 NIPA2 NLGN1 NLGN2 NLGN3 NLGN4X NLRC4 NLRC5 NLRP1 NLRP12 NLRP2 NLRP3 NLRP6 NME1 NME2 NME5 NMI NMS NMT2 NMU NNT NOCT NOD1 NOD2 NOP56 NOS1 NOS1AP NOS2 NOS3 NOSIP NOTCH1 NOTCH2 NOTCH2NLC NOTCH3 NOX1 NOX4 NPAS1 NPAS2 NPAS3 NPBWR1 NPC1 NPFF NPFFR1 NPFFR2 NPL NPM1 NPS NPSR1 NPTN NPY NPY1R NPY2R NPY5R NQO1 NR1D1 NR1D2 NR1H3 NR1H4 NR2E1 NR2E3 NR3C1 NR3C2 NR4A1 NR4A2 NR4A3 NR6A1 NRBP1 NRCAM NRF1 NRG1 NRG3 NRGN NRN1 NRSN2 NRXN1 NRXN3 NSUN2 NT5E NTF3 NTM NTN1 NTNG1 NTRK1 NTRK2 NTRK3 NTS NTSR1 NUCB1 NUCB2 NUDT6 NUP188 NUS1 NVL NYX OAS2 OAT OCLN ODAM OGA OGDHL OGFOD2 OGT OLFM1 OLFM4 OLIG1 OLIG2 OMG OMP OPA1 OPHN1 OPN4 OPN5 OPRD1 OPRK1 ORAI1 ORM1 OTC OTX2 OXR1 OXTR P2RX2 P2RX4 P2RX7 P2RY12 P3H2 P4HTM PABPN1 PACSIN2 PAG1 PAH PAK1 PAK5 PAM PANK2 PANX1 PANX2 PARD3B PARK7 PARP1 PARP14 PAWR PAX3 PAX6 PAX8 PBRM1 PBX1 PCDH17 PCDH19 PCDH9 PCLO PCMTD1 PCNA PCNT PCP2 PCSK5 PCSK9 PDC PDCD1 PDCD4 PDE11A PDE1B PDE2A PDE3A PDE4A PDE4B PDE4D PDE4DIP PDE5A PDE6C PDE7A PDE9A PDGFB PDGFC PDGFRB PDHA1 PDHB PDIA4 PDK1 PDK4 PDLIM5 PDPK1 PDPN PDYN PDZK1 PEBP1 PECAM1 PEG3 PENK PER1 PER2 PER3 PERP PEX5 PF4 PFN1 PGAM5 PGC PGF PGLYRP1 PGP PHACTR4 PHB2 PHC1 PHF2 PHF21B PHF8 PHIP PHLDA1 PHLDA2 PHOX2A PHOX2B PI3 PIAS2 PICK1 PIDD1 PIEZO1 PIEZO2 PIF1 PIGA PIGF PIGR PIK3C2B PIK3CA PIK3R1 PINK1 PIP PIP4K2A PIR PISD PITX2 PITX3 PJA1 PKD2L1 PKIA PKM PKN1 PLA2G4A PLA2G6 PLAT PLAUR PLCB2 PLCE1 PLCG1 PLCH1 PLD1 PLN PLSCR1 PLXNA2 PMCH PMEPA1 PMFBP1 PML PMM2 PNKD PNMT PNN PNOC PNP POLG POLR2F POLR3A PON1 POSTN POU4F1 PPARA PPARD PPARG PPARGC1A PPARGC1B PPCS PPL PPM1D PPM1F PPP1R1B PPP1R9B PPP2CA PPP2CB PPP2R2B PPP3CA PPP3CC PPP4R3A PPT1 PQBP1 PRDM16 PRDM8 PRDX1 PRDX2 PRDX6 PREPL PREX1 PRF1 PRH2 PRICKLE2 PRKAA1 PRKACA PRKAR1A PRKAR2A PRKCA PRKCB PRKCD PRKCE PRKCG PRKCQ PRKCZ PRKD1 PRKN PRL PRLR PRMT1 PRNP PRODH PROK2 PROKR2 PROP1 PROX1 PRRC2C PRX PSAP PSD PSEN1 PSEN2 PSMB4 PSMD13 PSMD9 PSME1 PTBP1 PTCH1 PTDSS1 PTDSS2 PTEN PTGDS PTGES PTGIS PTGS1 PTGS2 PTH PTH2 PTH2R PTK2B PTK6 PTN PTP4A2 PTPN1 PTPN11 PTPN5 PTPRD PTPRG PTPRN PTPRN2 PTPRR PTPRT PTPRU PTPRZ1 PTS PTX3 PVALB PXDN PXDNL PYGB PYY PZP QKI QRICH1 RAB27B RAB3A RAB5A RAB8B RABL2B RAC1 RACK1 RAD51 RAF1 RAG1 RAG2 RAI1 RAI14 RALY RAP2A RAPGEF2 RAPGEF3 RAPGEF4 RARA RARB RASAL1 RASD2 RASGRF1 RASGRF2 RASGRP1 RB1 RBFOX1 RBM8A RBP1 RBP4 RCAN1 RCL1 RECQL4 RECQL5 REEP3 REEP5 REL RELA RELN REM1 REM2 RERE RET RETN RFK RFLNB RFX3 RGS1 RGS12 RGS2 RGS4 RGS5 RGS6 RGS7 RGS8 RGS9 RHD RHEB RHOA RHOG RICTOR RIGI RIMS1 RIPK1 RIPK3 RIT2 RNF213 ROBO2 ROBO3 ROCK1 ROCK2 ROR2 RORA RORB RPE65 RPEL1 RPGR RPH3A RPS13 RPS15A RPS19 RPS6KA2 RPS6KA3 RPS6KA5 RPS6KB1 RPS7 RRAGA RTL1 RTN1 RTP4 RUNX1 RXFP3 RYR1 RYR3 S1PR3 S1PR5 SAA1 SAA2 SACS SAMD12 SAMD3 SARM1 SASH1 SATB1 SBDS SBF2 SCAP SCARA5 SCD SCG2 SCGN SCN11A SCN1A SCN4A SCN4B SCN5A SCN8A SCN9A SCRT2 SCT SDCBP SDHB SDHD SDK1 SDK2 SDS SEC24C SELENOS SELP SEMA3A SEMA4A SEMA7A SENP3 SEPTIN4 SEPTIN9 SERPINA6 SERPINE1 SERPING1 SESN2 SESN3 SETD3 SETDB1 SF1 SFN SGCE SGK1 SGK3 SGMS2 SHANK1 SHANK2 SHANK3 SHBG SHC4 SHD SHF SHH SHISA6 SIAH1 SIGMAR1 SIK1 SIK2 SIM1 SIRPA SIRT1 SIRT2 SIRT3 SIRT6 SIRT7 SKA2 SKI SKP2 SLA SLAMF1 SLBP SLC12A5 SLC13A4 SLC15A1 SLC15A3 SLC15A5 SLC16A1 SLC17A6 SLC17A8 SLC18A1 SLC18A2 SLC1A1 SLC1A2 SLC1A3 SLC1A4 SLC22A2 SLC22A3 SLC22A4 SLC22A5 SLC25A13 SLC25A17 SLC25A37 SLC25A4 SLC26A3 SLC26A7 SLC29A3 SLC29A4 SLC2A14 SLC2A3 SLC32A1 SLC35G1 SLC39A13 SLC39A8 SLC4A5 SLC5A7 SLC6A11 SLC6A13 SLC6A15 SLC6A2 SLC6A3 SLC6A4 SLC6A8 SLC7A11 SLC7A5 SLC7A7 SLCO1B1 SLCO1C1 SLCO6A1 SLIT2 SLIT3 SLITRK1 SLN SMAD2 SMAD3 SMARCA4 SMN1 SMO SMPD1 SMPD3 SMS SNAP23 SNAP25 SNCA SNRPN SNTB1 SOCS1 SOCS2 SOCS3 SOD1 SOD2 SORCS1 SORCS2 SORCS3 SORL1 SORT1 SOSTDC1 SOX2 SOX5 SP2 SP4 SP6 SPARC SPAST SPHK1 SPI1 SPNS2 SPPL3 SPR SPRY2 SPTLC1 SPX SQSTM1 SRC SRD5A1 SRF SRR SRRM2 SRRT SRSF5 SSB SSH1 SSR1 SST SSTR1 SSTR2 SSTR4 SSTR5 ST18 ST3GAL4 ST8SIA1 ST8SIA2 STAC STAT1 STAT3 STAT5B STAT6 STH STIM1 STIM2 STING1 STK11IP STMN1 STOM STRC STRN STUB1 STX2 STX4 STXBP1 SUGT1 SULT1A1 SULT1A3 SULT1E1 SULT2A1 SUMO1 SUOX SUPT6H SUV39H1 SUZ12 SV2A SV2B SV2C SYK SYN1 SYN3 SYNDIG1 SYNE1 SYNGAP1 SYNJ1 SYP SYT1 SYT14 SYT3 SYT4 SYT7 TAAR1 TAAR2 TAAR5 TAAR6 TAC1 TAC4 TACR1 TACR2 TACR3 TAFA1 TAFA2 TAL1 TAL2 TAMALIN TAMM41 TANK TAT TBCC TBK1 TBP TBX1 TBX21 TBX5 TCF3 TCF4 TCF7L2 TDO2 TEC TEF TENM4 TEP1 TERT TES TET1 TET2 TEX26 TF TFAM TFAP2B TFEB TFF3 TFRC TG TGDS TGFA TGFB1 TGFB3 TGM2 THAP1 THBD THOP1 THRB TIAM1 TIGAR TIMELESS TIMP1 TIMP4 TIPRL TJP1 TJP2 TKT TLR1 TLR2 TLR3 TLR4 TLR5 TLR7 TLR9 TMBIM6 TMEM119 TMEM132B TMEM132D TMEM59 TMEM59L TMEM97 TMIE TMOD1 TMPRSS11D TMPRSS9 TNC TNF TNFAIP3 TNFAIP6 TNFRSF17 TNFRSF1A TNFRSF1B TNFSF11 TNFSF12 TNFSF14 TNIP1 TNIP2 TNR TNRC6A TNXB TOLLIP TOP3A TOP3B TOPAZ1 TP53 TP53BP2 TP63 TPH1 TPH2 TPM1 TPM4 TPO TPPP TRAF6 TRANK1 TRAP1 TRD TREM1 TREM2 TRH TRHR TRIM14 TRIM27 TRIM32 TRIM72 TRIM8 TRIOBP TRO TRPA1 TRPC1 TRPC3 TRPC4 TRPC5 TRPC6 TRPM2 TRPM8 TRPV1 TRPV2 TRPV3 TRPV4 TRRAP TSC2 TSC22D3 TSHR TSHZ1 TSLP TSN TSNAX TSPAN7 TSPO TSPYL1 TTC12 TTC9 TTC9B TTK TTLL1 TTPA TTR TUBB TUBGCP5 TUG1 TWIST1 TWNK TXNIP TYK2 TYMS TYR TYROBP UBA7 UBD UBE2A UBE2D4 UBE2K UBE2L6 UBE3A UBR5 UCHL1 UCN UCN2 UCN3 UCP1 UCP2 UCP3 UGP2 UGT1A4 UGT1A6 UGT1A9 UGT2B7 UHRF1 ULK1 UMOD UQCR11 UROD USF1 USF2 USP24 USP25 USP8 UTS2 UTS2R VAC14 VAMP1 VASH1 VASP VAX1 VCAM1 VCAN VCP VDAC1 VDR VEGFA VEGFC VGF VHL VIM VIPR2 VIT VLDLR VPS16 VPS35 VRK2 VSTM5 VWF WBP2 WDFY3 WDFY4 WDR1 WDR26 WDR4 WFS1 WLS WNK3 WNT1 WNT2 WNT2B WNT3 WNT3A WNT4 WNT5A WNT7A WNT9A WRN WT1 WTAP WWOX XIAP XIRP2 XK XPNPEP3 XPO5 XRCC4 YAP1 YES1 YTHDC1 YTHDC2 YTHDF1 YTHDF2 YTHDF3 YWHAB YWHAE YWHAG YY1 ZBTB33 ZBTB7A ZC3H12A ZCCHC2 ZFHX2 ZFP36 ZFP57 ZFPM1 ZFYVE27 ZIC2 ZNF263 ZNF326 ZNF354C ZNF366 ZNF618 ZNF823

Column: DataSheet1.xlsx-Table_S2-start; DataSheet2.xlsx-Table_S2-start
Genes (299): ABO ACE ADAMTS13 ADIPOQ ADORA1 AGT AHDC1 AIP ALB ALMS1 AMT ANGPT2 ANGPTL3 APLNR APOA5 APOB APOE AR ARCN1 ASH1L ATOH1 ATR AVP C2 C8G CAD CADPS CASR CAV1 CCL11 CCN3 CCS CD38 CD4 CDKL5 CDSN CETP CFTR CGA CHAT CHGA CHI3L1 CHM CKMT2 CNTNAP2 COL11A1 COLQ CP CRH CRP CS CTSK CTSS CUL7 CXCL10 CYBA CYBB CYP1A1 CYP2D6 DAP DBP DBT DCTN1 DCXR DMD DMPK DNMT3A DSE DSP ECD EDN1 EGFR EGR2 EP300 EPG5 EPO ERAS ESRRG ESS2 FABP4 FAP FAS FBN1 FBXO11 FBXO28 FES FEV FGF21 FGFR2 FGFR3 FMR1 FTO GAA GABBR1 GATA3 GDNF GFAP GHR GHRH GIP GNE GPD2 HBA2 HCRT HGF HIF1A HLA-A HLA-DQB1 HLA-DRB1 HMGB1 HMGCR HMOX2 HRAS HSD17B6 HSPB7 HTR2A HTR3B HTT IDS IGF1 IGLON5 IHH IL10RA IL17A IL18R1 IL1B IL33 IL37 IL5 IL6 IL7 INS IRS1 JAG1 KCNJ11 KCNJ2 KCNK3 KCNK9 KCNN3 KDM6B L3MBTL2 LAMA2 LBP LBX1 LEP LEPR LGALS3 LGI1 LMNA LMX1B LOX LPL LTB LTBP1 LTF MAFB MAGEL2 MAOA MBTPS1 MC4R MECP2 MFN2 MGA MIF MME MMP2 MMP3 MN1 MOS MPG MTHFR MTOR MUSK NACA NAIP NALCN NAMPT NES NF1 NFE2L2 NGB NGF NIPBL NLRP3 NMB NOD2 NPY NSD1 NTS OAT OGT OLR1 OMD OMG OPRM1 P4HTM PACRG PAH PAPPA PCSK1 PCSK9 PDGFB PDPN PER1 PGD PGP PHOX2B PMP22 POGZ POSTN PPARG PPARGC1B PRNP PSD PTEN PTGER3 PTH PTX3 PVR RAI1 RAPSN RBP4 RFC1 RFLNB RPE RUNX2 S100A12 SACS SARS2 SCD SCN5A SCT SCUBE1 SDS SELENON SENP1 SESN2 SF3B4 SFN SH2B1 SHANK3 SHC1 SHF SIRT1 SIRT3 SLC6A4 SMARCB1 SMCP SMN2 SMS SNCA SOD2 SOST SPR SRC SRCAP SRI SST ST8SIA6 STAT3 STK17A TAT TBCE TBP TECPR2 TEF TES TG TGFBR2 TIMP1 TLR2 TMOD4 TNF TNFRSF11B TNXB TPH1 TPH2 TPM3 TRAF7 TRD TRH TRIM24 TRIO TRPC3 TRPM7 TRPV4 UBE3A UCN3 UNC80 VCL VCP VDR VEGFA VWF WFS1 WNK3 XK ZBTB7A ZC4H2
